Paper: PMC6565579
Gene lists read by software from the paper's tables and supplementary files (Rummagene). Names were converted to human gene symbols, whatever the organism studied; row order is not kept.

Column: MGG3-7-e656-s001.xlsx-Sheet1-Table_S1_Craniosynostosis_gene_list
Caption: performed to identify variants interacting with or within genes previously implicated in CS (Table **S1**)  Click here for additional data file
Genes (35): ALX4 BBS9 C1QTNF3 CYP26B1 EFNA4 EFNB1 ERF FBN1 FREM1 GLI3 GPC3 IL11RA KRAS LMX1B LRIT3 MCPH1 MSX2 NELL1 ORC1 POLR1F POR RAB23 RBP4 RECQL4 RUNX2 SFRP4 SKI SNAI1 SOX6 TCOF1 TGFB3 TWIST1 VCAM1 WDR35 ZIC3

Column: MGG3-7-e656-s003.xlsx-Sheet2-Table_S3_Primer_sequences_and_annealing_temperatures_for_sequencing_products
Caption: Primers for PCR and Sanger Sequencing are found in Table **S3**  Click here for additional data file
Genes (5): FBN2 FGFR3 NPHP4 SPDYE4 TP53BP1

Column: MGG3-7-e656-s002.xlsx-Sheet1-Table_S2_FGFR3_FOXNI_keratinocyte_gene_list
Caption: (Brissette, Li, Kamimura, Lee, & Dotto, 1996) filtered with a MAF of ≤0.05 (Table **S2**)  Click here for additional data file
Genes (89): ADAM21 AKT1 ALDH3B2 ANKRD1 ANKRD11 ANXA1 ARHGDIA ATP1B3 ATP6V1F ATXN7L3B AZIN1 CDC42BPA CDH3 CDS1 CDS2 CFB CHGA CHMP1B CKB CRABP1 CRABP2 CRACR2A DBI DUSP1 EGFR EIF3E EML2 FBN2 FLG FOXN1 GAS6 GLYR1 GNG10 GNG11 GSN HLA-DRB4 HMCES HNRNPUL2 HP IL17RC ILF3 ITGA6 IVL KLF13 KRT10 LGALS7 LYRM9 MAP1B MAPK3 MMP12 MRPL33 MTLN NFIX NKAIN3 NOTCH1 NUCB1 NUMA1 OR4N4 OR6C76 PCDHGC3 PDIA6 PIK3CA PLCD1 PLEC PSG3 PTCD2 PTPRO RAB35 RPLP1 RPS24 RUNX2 S100A8 SEMA3F SERPINB3 SFSWAP SH3GLB2 SLC9B1 STEAP1B TAF6L TGM2 TNFSF18 TP53 TRIM31 TTC22 UAP1 UBE2H UPK1A ZBTB7C ZFP36L2
